Gene lists read by software from the paper's tables and supplementary files (Rummagene). Names were converted to human gene symbols, whatever the organism studied; row order is not kept.

Genes (6): CCL2 COL1A1 FN1 GAPDH HAVCR1 LCN2
Column: Table1.docx-0-Gene

Paper: PMC13590780
